Paper: PMC9985597
Gene lists read by software from the paper's tables and supplementary files (Rummagene). Names were converted to human gene symbols, whatever the organism studied; row order is not kept.

Column: 41467_2023_36932_MOESM5_ESM.xlsx-Figure_S8-Unnamed_1
Genes (9): CD47 CD63 CD81 CD9 EGFR ITGB1 MUC1 PDCD6IP TSG101
